Gene lists read by software from the paper's tables and supplementary files (Rummagene). Names were converted to human gene symbols, whatever the organism studied; row order is not kept.

Genes (184): ABL1, ACE, ACVRL1, ADA, ADAM17, ADH5, ADK, ADORA1, ADORA2A, ADORA2B, ADORA3, ADRB1, AGTR1, ALK, ALPL, BACE1, BCL2A1, BCL2L1, BRAF, CA1, CA12, CA14, CA2, CA9, CACNA1B, CAMKK2, CASP3, CASP7, CBFB, CCKAR, CCKBR, CD274, CDK1, CDK2, CHEK1, CMA1, CSF1R, CSNK1A1, CTSA, CTSL, CXCR2, DHFR, DNMT1, DPP4, DRD4, DYRK1A, ECE1, EDNRA, EDNRB, EGFR, EIF2AK2, EIF4A1, EP300, EPHA5, ERBB2, F10, F2, F3, FDFT1, FGFR1, FGFR3, FLT4, FUCA1, GAA, GABRA5, GAK, GAPDH, GBA1, GBA2, GCK, GLB1, GPR35, GPR55, GRIK1, GRIN1, GRK2, GSK3B, GSTM2, GSTP1, GYS1, HCAR2, HK1, HK2, HSP90AA1, HSPA5, HSPA8, IARS1, ICAM1, IGFBP3, IKBKB, ILK, IMPDH1, IMPDH2, INSRR, IRAK4, ITK, JAK2, KDM3A, KDM4C, KDM4D, KDM5B, KIT, LARS1, LCK, LGALS1, LGALS3, MAN1B1, MAN2A1, MANBA, MAP2K1, MAP3K14, MAP3K5, MAPK1, MAPK10, MAPK11, MAPK14, MAPK15, MAPK3, MAPK8, MAPK9, MCL1, MET, MGAM, MGMT, MKNK2, MME, MMP1, MMP12, MMP13, MMP2, MMP3, MMP7, MMP8, MMP9, MPL, NAE1, NRAS, NTRK1, OGA, P2RY12, PDE5A, PDGFRB, PFKFB3, PIM1, PIN1, PLK1, PLK3, POLA1, PRF1, PRMT7, PTK2, PTPN11, PYGL, PYGM, RPS6KA3, RPS6KA4, SAE1, SCD, SCN9A, SELE, SF3B3, SI, SIRT2, SLC10A2, SLC28A2, SLC29A1, SLC2A1, SLC5A1, SLC5A11, SLC5A2, SLC5A4, SRC, SYK, TBXA2R, TK2, TNF, TOP1, TYMP, UBA6, UBA7, UGCG, UPP1, VARS1, VCAM1
Column: 10557_2021_7186_MOESM1_ESM.csv--Common_name
Caption: The predicted targets of four SGLT2 inhibitors from SwissTargetPrediction. (CSV 35 kb)

Genes (182): ACADM, ACTA1, ADCY3, ADD1, ADIPOQ, ADIPOR1, AGT, AGTR1, AHSG, ALMS1, ALX3, ANGPTL3, ANKRD23, APCS, APPL1, ARL6, ARV1, ATF6, ATP1B1, AVPR1B, BCHE, BGLAP, CAPN10, CAV3, CBLB, CCDC28B, CCK, CCR5, CD1D, CD244, CD8A, CELA2A, CELA3B, CEP19, CFHR1, CFHR3, CFLAR, CIDEC, CLCNKA, CMKLR2, CNBP, COQ8A, CP, CPS1, CREB1, CRP, CRTC2, CTLA4, CTRC, CX3CR1, CYP4A11, DCAF17, DDOST, DGKD, DGUOK, DNMT3A, DPP4, E2F2, ECE1, ECE2, EHHADH, EIF2AK3, F5, FSTL1, G6PC2, GAD1, GCG, GCKR, GHRL, GJA4, GLI2, GPD2, GPR161, GPR35, GSK3B, HESX1, HJV, HK2, HMCN1, HSD11B1, HTT, IFIH1, IGF2BP2, IL10, IL1A, IL1RN, IL6R, ILDR2, INSIG2, IP6K1, IRF2BP2, IRS1, ITPR1, KCNH1, KHK, KLF11, LARS2, LEPR, LEPROT, LMNA, LPIN1, MGAT4A, MGST3, MPZ, MSH6, MSTN, MYD88, NAT8, NCSTN, NEUROD1, NIT2, NLRP3, NOTCH2, NPHP1, NPHP3, NPPA, NR0B2, P2RY12, PADI4, PARP1, PBX1, PEA15, PIK3CB, PLCD1, POC1A, POMC, PPARG, PPP1R15B, PPP1R2, PPP3R1, PRDM16, PROK2, PROS1, PTPN22, PTPRC, PTPRN, RAB7A, RC3H1, REG1A, RESP18, RGS5, RHOA, RNPEPL1, SCN10A, SDC3, SEC61A1, SELE, SELENON, SELP, SGIP1, SHC1, SIX3, SLC11A1, SLC16A1, SLC19A2, SLC2A1, SLC2A2, SLC40A1, SOX13, ST3GAL5, STAT1, STK17B, TET3, TFG, THADA, TMEM37, TNFRSF8, TNFSF10, TP63, TP73, TPM3, TRIT1, TTC7A, UCN, UGT1A1, USF1, VANGL1, WFS1, YBX1, ZBTB20, ZFP69, ZMPSTE24
Column: 10557_2021_7186_MOESM6_ESM.csv--Unnamed_5
Caption: The related targets of diabetes mellitus from OMIM. (CSV 69 kb)

Genes (228): ABCB8, ABCC6, ABCG2, ABHD5, ABL1, ABO, ACE2, ACKR1, ADIPOQ, ADM, AFM, AFP, AGER, ALB, AMBP, ANG, ANGPTL3, ANGPTL4, APOA1, APOA5, APOB, APOE, APP, B2M, BECN1, BRD1, BSG, BTBD17, CAT, CDC42, CELA2A, CES1, CIDEA, CIDEC, CLCA2, CLCA4, CLCN5, CLIC1, CNP, CRP, CSPG4, CTSV, DBP, DCBLD2, DGAT2, DIAPH1, DYRK1B, ECM1, EEF1D, EFEMP1, EIF2AK1, ENDOU, EPB42, EPO, ESAM, FCGRT, FDFT1, FGB, FIBCD1, FLVCR1, FMR1, FOLH1, FOXA1, FOXA2, FOXA3, FPR1, FUCA1, FURIN, G6PC2, GADD45A, GAS6, GC, GDF15, GOT1, GP1BA, GPAM, GPT2, HAVCR1, HBG1, HBG2, HGF, HMGB1, HMGB2, HNF1A, HSPG2, IL6, ITGA2, ITGA2B, ITGA3, ITGB1, ITGB3, KCNA4, LAMB3, LCAT, LCN2, LGALS3, LGALS3BP, LGALS4, LGALS8, LIPA, LIPC, LIPE, LIPG, LPL, LRP5, LSS, MAEA, MBTPS2, MERTK, METTL3, MIA2, MIMS2, MME, MOCOS, MOK, MPO, MSLN, MUC16, NEDD4L, NETO1, NETO2, NPPB, NRP1, NRP2, OR2T7, OTOA, PDF, PGF, PHACTR1, PLIN5, PLXNA1, PLXNA2, PLXNA3, PLXNA4, PNLIPRP1, PNLIPRP2, PNPLA1, PNPLA2, PNPLA3, PNPLA4, PNPLA8, POLR3H, POSTN, PRPS1, PTBP3, PTPRC, PURB, PXDNL, PXN, RHCE, RHD, RHEX, RNH1, RORA, RPS15, S100A12, S100A13, S100A14, S100A4, S100A7, S100A8, S100A9, S100B, S100P, SCD, SCN10A, SCN3A, SCN5A, SCN9A, SEMA3A, SEMA3D, SEPTIN2, SERPINA1, SLC17A3, SLC22A12, SLC22A2, SLC22A6, SLC22A8, SLC2A2, SLC2A4, SLC2A9, SLC39A2, SLC47A1, SLC47A2, SLC4A1, SLC4A10, SLC4A11, SLC4A5, SLC4A7, SLC4A9, SLC66A3, SMN1, SPARC, SREBF1, STARD3, TAOK2, TFAP2B, TGFBI, THRSP, TM6SF2, TMED10, TNFRSF19, TNFRSF1A, TNNC1, TNNI3, TRIM16, UACA, UGDH, UMOD, URAD, USF1, VDR, VEGFA, VEGFB, WNT1, WNT10A, WNT10B, WNT2B, WNT3, WNT3A, WNT5A, WNT7A, WNT7B, WNT8A, WNT9A, WNT9B, XDH, ZNF365
Column: 10557_2021_7186_MOESM9_ESM.xlsx-Sheet1-Target_of_HF-DM
Caption: The related targets of HF-DM from the network analysis studies conducted on patients with DM status with HF. (XLSX 13 kb)

Genes (23): ABCB1, ABCC2, ABCG2, ALB, CYP1A1, CYP1A2, CYP2A6, CYP2C9, CYP2D6, CYP3A4, ORM1, SLC22A8, SLC5A2, SLCO1B1, SLCO1B3, TAP1, UGT1A1, UGT1A3, UGT1A4, UGT1A8, UGT1A9, UGT2B4, UGT2B7
Column: 10557_2021_7186_MOESM2_ESM.csv--Gene_name
Caption: The predicted targets of four SGLT2 inhibitors from DrugBank. (CSV 2 kb)

Genes (191): ACOT11, ADPRS, AGRN, AHDC1, AK2, ALG6, ALPL, ANGPTL3, ARHGEF10L, ARHGEF19, ARID1A, ATAD3A, ATAD3B, ATP5IF1, AURKAIP1, AZIN2, B3GALT6, BMP8B, BSND, C1QA, C1QB, C1QC, CALML6, CASZ1, CCDC28B, CCNL2, CFAP57, CITED4, CLCNKA, CLCNKB, CLDN19, CLIC4, CLSTN1, CPT2, CSF3R, CTNNBIP1, CYP2J2, CYP4A11, CYP4B1, DAB1, DDOST, DHCR24, DHDDS, DHRS3, DVL1, ECE1, EIF2B3, ELOVL1, EPHB2, ERI3, FAAH, FABP3, FAF1, FBXO42, FBXO44, FHL3, FNDC5, FOXE3, FYB2, GALE, GJA4, GJA9, GNB1, GRHL3, GUCA2B, H6PD, HES5, HPDL, HSPB7, HSPG2, ID3, IFNLR1, KHDRBS1, KIF1B, KIF2C, KLHL21, KNCN, LCK, LDLRAP1, LRRC41, MACF1, MACO1, MAD2L2, MAP3K6, MAST2, MECR, MFN2, MIB2, MICOS10, MMACHC, MMP23B, MPL, MTHFR, MTOR, MUL1, MYCBP, MYOM3, MYSM1, NADK, NFIA, NMNAT1, NPHP4, NPPA, NPPB, NR0B2, NRDC, NT5C1A, NUDC, OMA1, ORC1, OSBPL9, OSCP1, P3H1, PADI1, PADI3, PADI6, PARK7, PARS2, PATJ, PAX7, PCSK9, PDIK1L, PDPN, PERM1, PEX10, PHACTR4, PIK3CD, PINK1, PLA2G2E, PLA2G2F, PLA2G5, PLEKHG5, PLOD1, PNRC2, PPCS, PPT1, PRDM16, PRDX1, PTAFR, PTCH2, PTPRF, PTPRU, RAD54L, RCAN3, RERE, RHCE, RNF11, RNF207, RPL11, RSPO1, SCMH1, SDC3, SDHB, SELENON, SERINC2, SFN, SKI, SLC25A33, SLC2A1, SLC45A1, SLC6A9, SMIM1, SNIP1, STIL, SYF2, SYNC, SZT2, TAL1, TARDBP, TINAGL1, TNFRSF25, TP73, TPRG1L, TRIM62, TRIM63, TRIT1, UBXN10, UQCRH, UROD, USP24, UTS2, VPS13D, WNT4, WRAP73, YARS1, YBX1, YTHDF2, ZC3H12A, ZMYM4, ZMYM6, ZNF436
Column: 10557_2021_7186_MOESM4_ESM.csv--Unnamed_5
Caption: The related targets of heart failure from OMIM. (CSV 49 kb)

Genes (33): AGTR1, BRAF, CD274, CDK1, CDK2, EGFR, F2, FGFR1, FLT4, FUCA1, GLB1, GRIN1, HSP90AA1, HSPA8, IMPDH1, JAK2, LCK, LGALS3, MAP2K1, MAP3K14, MAPK1, MAPK11, MAPK14, MAPK3, MET, MMP3, MMP9, NRAS, PDGFRB, PIM1, PTPN11, SRC, VCAM1
Column: 10557_2021_Article_7186.nxml--Gene_name
Caption: A total of 1**2**  Specific information for core targetsSRCMAPK1NRASMAPK3EGFRLCKPTPN11MAP2K1JAK2HSP90AA1PDGFRBBRAFMAPK14F2METCDK1CDK2AGTR1HSPA8MAPK11FUCA1GLB1IMPDH1CD274MMP9MMP3MAP3K14GRIN1VCAM1PIM1LGALS3FGFR1FLT4

Paper: PMC9270285
